Gene lists read by software from the paper's tables and supplementary files (Rummagene). Names were converted to human gene symbols, whatever the organism studied; row order is not kept.

Genes (45): ARPP21, BACH2, CD99, COBL, CSF2RB, CTSA, CTSD, DDAH1, DPPA4, DUSP26, EBF1, ERVH48-1, FBLN1, GCNT2, GPR176, GPX1, HMCES, HMHB1, IRF2BP2, IRF4, IZUMO1, MDGA2, MTCL1, MUSK, MYCT1, MYO16, NABP1, NFIA, NPY, OR7A5, PAX5, PDZD8, POU2AF1, PPM1H, RAG1, RAG2, RGPD1, RGPD2, SH2D4B, SH3BGRL3, SLC26A3, SRGAP3, TENT5A, VPREB3, ZFP36L1
Column: 13073_2019_707_MOESM1_ESM.xlsx-Table_S4-Unnamed_1
Caption: of samples. The first cohort consists of BM aspirates from 4 healthy individuals and **1**  Additional file 1: Table S1. Details of patients recruited in this study. Table S2. Details of patient samples used in this study. Table S3. PCR primers used in this study. Table S4. 479 elements differentially expressed between healthy and dysplastic HSCs. Table S5. Interferon-stimulated genes (ISG) and LTR elements (IS-LTR) used in this study. Table S6. 91 transcripts differentially expressed between responders and failures prior to 5-AZA treatment

Genes (56): CRKL, IFI16, IFI27, IFI44, IFI44L, IFIT3, IFITM1, IFITM2, IFITM3, IFNAR1, IFNAR2, IRF1, IRF3, IRF7, IRF9, ISG15, JAK1, JAK2, MAP3K1, MAP3K10, MAP3K11, MAP3K12, MAP3K13, MAP3K14, MAP3K15, MAP3K19, MAP3K2, MAP3K3, MAP3K4, MAP3K5, MAP3K6, MAP3K7, MAP3K8, MAP3K9, MAVS, MOV10, MX1, MX2, NFKB1, NFKB2, OASL, RIGI, SOCS1, SOCS2, SOCS3, SOCS4, SOCS5, SOCS6, SOCS7, STAT1, STAT2, STAT3, STAT4, STAT5A, STAT5B, TYK2
Column: 13073_2019_707_MOESM1_ESM.xlsx-Table_S5-Unnamed_2; 13073_2019_707_MOESM1_ESM.xlsx-Table_S5-Unnamed_3

Genes (37): BAZ1B, BRIP1, C16orf86, CLIP3, DGKA, DNA2, FAM50A, FHIP2A, FNBP1, GUCY1A1, HINFP, MASTL, MCTP1, MEF2A, MICU1, MYSM1, NDFIP1, NLRX1, NOMO1, OCIAD1, PARPBP, PECAM1, PIP4P1, PLBD2, POGZ, PTS, RFC2, RIPOR3, SOBP, TRIP12, TUBB2A, USP30, WDFY4, WDR76, ZNF286A, ZNF395, ZNF644
Column: 13073_2019_707_MOESM1_ESM.xlsx-Table_S6-Unnamed_5

Paper: PMC6929315
